Source: Rummagene, which extracts columns of genes from supplementary tables. Genes are given as human symbols even where the study used another organism, and not in the table's order.

Genes (12): CYB5A AHSG KRT1 KRT9 CAT PPIA HBA1 KRT2 B2M KRT84 KRT10 PRDX1
Column: ppat.1009902.s008.xlsx-Mass_Spec_Data_PSB_vs_PSB-CPP-Unnamed_5
Caption: 20 minutes, before being isolated, washed, and recruited proteins analysed by mass spectrometry (See **S1 Data**)  Mass Spectrometry Data.(XLSX)  Click here for additional data file

Paper: PMC8432889
